Paper: PMC6044883
Gene lists read by software from the paper's tables and supplementary files (Rummagene). Names were converted to human gene symbols, whatever the organism studied; row order is not kept.

Column: ao7b00020.nxml--supp_figure
Caption: This is the first evaluation of ethanolamine-blocked blank beads, which bind 23 PKs nonspecifically (**Table 2**)  Kinase BeadomeaS24S25S26S27S28S29S30S31S32S33S34
Genes (9): RPS13 RPS15 RPS16 RPS17 RPS18 RPS19 RPS20 RPS21 RPS23

Column: ao7b00020.nxml--supp_figure_1
Caption: This is the first evaluation of ethanolamine-blocked blank beads, which bind 23 PKs nonspecifically (**Table 2**)  Kinase BeadomeaS24S25S26S27S28S29S30S31S32S33S34
Genes (8): FAU HTR1E RPS24 RPS25 RPS26 RPS27 RPS28 RPS29
